Paper: PMC7055088
Gene lists read by software from the paper's tables and supplementary files (Rummagene). Names were converted to human gene symbols, whatever the organism studied; row order is not kept.

Column: 13046_2020_Article_1554.nxml--Gene
Caption: wider perspective, a working group from Utah University developed the ClinVar Miner website (https://clinvarminer.genetics.utah.edu) [4**5**]  VUS in the top 10 genes with the highest number of submitted variantsTTNBRCA2BRCA1APCNF1TSC2ATMMSH6MSH2FBN1
Genes (10): APC, ATM, BRCA1, BRCA2, FBN1, MSH2, MSH6, NF1, TSC2, TTN
